Paper: PMC4792592
Gene lists read by software from the paper's tables and supplementary files (Rummagene). Names were converted to human gene symbols, whatever the organism studied; row order is not kept.

Column: oncotarget-06-44794.nxml--Upstream_Regulators
Caption: copy of the tumor suppressor Fbxw7 significantly reduced radiation-induced tumor latency in p53+/− mice [**1**]  Upstream transcriptional regulators significantly associated with genes in thymic lymphomas of vehicle and rapamycin treated miceTP53HTTGATA1TP73CCND1YY1HNF1ASIM1CREMEGR2BCL11AKLF13ARNT2CDKN2ABRCA1HIPK2STAT3MAFKFOXP3NR3C1NFATC2PPARABACH2EGR1KDM1AJUNDIRF4CREBBPMMP14NR3C2RB1STAT6TCF3TIAL1ID2CEBPBFOXO1HIST2H3CBATFRELMECP2SREBF2SREBF1HNF4AE2F6CREB1SIRT2NC2FOXO4ESRRAPPARGC1BPPARGC1APMLARE2FATF4RUVBL1DDIT3PTBP1HIF1ARORAMKL2
Genes (61): AR ARNT2 ATF4 BACH2 BATF BCL11A BRCA1 CCND1 CDKN2A CEBPB CREB1 CREBBP CREM DDIT3 DR1 E2F6 EGR1 EGR2 ESRRA FOXO1 FOXO4 FOXP3 GATA1 H3C14 HIF1A HIPK2 HNF1A HNF4A HTT ID2 IRF4 JUND KDM1A KLF13 MAFK MECP2 MMP14 MRTFB NFATC2 NR3C1 NR3C2 PML PPARA PPARGC1A PPARGC1B PTBP1 RB1 REL RORA RUVBL1 SIM1 SIRT2 SREBF1 SREBF2 STAT3 STAT6 TCF3 TIAL1 TP53 TP73 YY1
